Source: Rummagene, which extracts columns of genes from supplementary tables. Genes are given as human symbols even where the study used another organism, and not in the table's order.

Genes (9): MMP10, MMP13, MMP2, MMP3, MMP8, MMP9, SERPINA1, TIMP1, TIMP4
Column: wound.2016.0699.nxml--Unnamed_0
Caption: high quantities: α2M at 92.18 moles/mg, and TIMP-1 and TIMP-2 at ∼13 moles/mg each (**Table 2**)  Quantified amounts of MMPs, TIMPs, and protease inhibitors found in micronized dHACMProteasesMMP-1MMP-2MMP-3MMP-8MMP-9MMP-10MMP-13InhibitorsTIMP-1TIMP-2TIMP-4α2MA1AT

Paper: PMC5286550
